Paper: PMC8054913
Gene lists read by software from the paper's tables and supplementary files (Rummagene). Names were converted to human gene symbols, whatever the organism studied; row order is not kept.

Column: mmc2.xlsx-PCA_var_genes-Unnamed_0
Caption: See also Figure S3 and **Videos S1**  Data S1. Data related to interspecies comparisons from RNA-seq data analysis and GO term enrichment analysis, related to Figures 4 and 5
Genes (299): A4GALT, ABCG1, ACKR1, ACTN4, ADAMTS8, AGPAT3, AHNAK, AKAP6, ANPEP, ANXA1, ANXA2, APC2, APOBEC3H, APOE, AQP3, ARL4A, ASAP3, ASCL2, ASS1, ATG16L1, ATP1A2, ATP23, B3GALT4, B3GAT1, B3GNT7, BARHL2, BCKDHA, BCL2, BCL6B, BMP2, BORCS5, C1QL3, CA8, CADM3, CAPSL, CARMIL3, CAVIN3, CCDC184, CCKBR, CD164L2, CD40, CDH15, CENPW, CHGA, CHGB, CHRNB1, CHST1, CHST3, CHST9, CIMAP3, CKS1B, CLDN1, CLIC1, CLMP, CLN8, CLXN, CMC4, CNTN1, CNTNAP5, COLGALT2, CPEB1, CPNE2, CPNE4, CRIPTO, CRYBA1, CRYBA4, CRYM, CTSC, CXCL14, CXCR4, CXXC4, DACT2, DCN, DDX60, DKK3, DKK4, DLG5, DLL1, DLX5, DMRTA1, DMTN, DNAAF19, DPP10, DPPA4, DSCAML1, DSEL, DUSP16, ECH1, EDARADD, EGF, ELAVL2, ELOVL2, EPHA5, EPHB6, EPOR, EXD3, FBXL6, FERMT2, FGF17, FGF3, FILIP1, FOXA3, FOXH1, FOXJ1, FOXN4, FOXRED2, FRMD4B, FSBP, FST, FXYD5, FYB2, FZD1, FZD7, GABBR1, GABBR2, GBX2, GGT7, GLIS3, GMPR2, GNB3, GPANK1, GPR160, GRIN2D, GTF2H4, HAS3, HBQ1, HERC5, HESX1, HEYL, HNRNPR, HRK, HS3ST2, HSD17B8, ICAM1, ICAM4, IER3, IGF2, IGSF1, IL17RD, IL4R, IPO4, IRF9, JPH4, KALRN, KCNH2, KCNJ13, KIF17, LEF1, LGR5, LIMD2, LMX1A, LPAR1, LPL, LRAT, LRATD1, LSM2, LYPD1, LZTS1, MAF, MAML2, MANEAL, MAPK11, MDGA1, MECOM, MEIOC, MEIS2, MFGE8, MGLL, MLLT6, MLYCD, MOAP1, MOXD1, MRPS23, MSX1, MTUS1, NELL1, NEU1, NEUROG2, NID1, NKD1, NKD2, NKX1-2, NMRAL1, NMU, NOTUM, NPFFR2, NR2E1, NRM, OCA2, OLFML2A, ORM1, PAM, PARN, PAX2, PCDH19, PDE1A, PDE4B, PDZRN4, PHOX2B, PHYHD1, PITX2, PLEKHG6, PLPPR1, POU3F2, PPM1N, PROCR, PSMA5, PVALB, PYCR3, RBP1, RBPMS2, REEP1, RFLNA, RGL2, RIPPLY3, RND2, RNF112, RNF43, RPS18, RTN1, RUMY1, RXRB, S1PR1, SALL3, SAMD11, SAMD5, SCN3B, SCN4A, SCRT1, SCRT2, SEMA6D, SEPTIN5, SERTAD4, SGCE, SKA1, SKIC2, SLC2A11, SLC35F2, SLFN5, SLIT2, SNCB, SNTB1, SORBS2, SORL1, SP7, SPATS2L, SPINT1, SPN, SPRY1, SPRY4, SRRM4, SSC4D, SSTR2, STMN3, STMN4, SYBU, TACSTD2, TAP1, TBC1D4, TCL1B, TCTN3, TGFBI, TIFA, TLCD3B, TLL1, TMEFF2, TMEM102, TMEM119, TMEM132C, TMEM271, TNIK, TOMM6, TRIM26, TRIM27, TRMT9B, TSHZ3, TSTD1, TUBA4A, TUBB, UCP2, UNC5D, USP45, VEPH1, VIM, VPS52, VRTN, VSX2, VWC2, WIF1, WNT2B, WNT4, WNT8A, WSCD2, XKR7, ZGLP1, ZNF311, ZNF468, ZNF707, ZNF90

Column: mmc2.xlsx-PCA_var_genes-Unnamed_1
Caption: See also Figure S3 and **Videos S1**  Data S1. Data related to interspecies comparisons from RNA-seq data analysis and GO term enrichment analysis, related to Figures 4 and 5
Genes (300): ABCG1, ABHD16A, ABTB2, ACAP1, ACP5, ACSF2, ACTC1, ADAM12, ADAM33, ADAMTS2, ADCK5, AFAP1L2, AFF3, ALDH2, ANKRD34B, AP1M1, APCDD1, ARHGEF10, ARL4A, ARSJ, ATG16L1, ATP2B2, B3GALT2, B3GALT5, B3GNT9, BAIAP3, BCL2, BST2, CA10, CA2, CABLES1, CADPS, CARMIL2, CCDC3, CCDC88B, CCER2, CCNB1IP1, CDH15, CDK20, CDK5R2, CERCAM, CHST7, CKS1B, CLIC1, CLMP, CLN8, CMKLR2, CNR1, CNTN1, CNTN2, COL14A1, COL1A2, COL9A2, COLGALT2, CORO2A, COXFA4L2, CPE, CPLX2, CPLX3, CPXM2, CRABP1, CRIPTO, CRYGD, CUTA, CWC25, DACT1, DCX, DHX16, DISP3, DLG5, DLX4, DNAAF19, DOK6, DPPA2, DPPA4, DRGX, DUSP15, DYRK4, EBF2, EDIL3, EGFL8, ELFN2, ENTREP2, ERBB3, EVX1, EYA2, FAM120B, FAM187A, FAM78B, FAT4, FBLL1, FEZF1, FIBCD1, FLRT1, FOXA3, FOXD3, FOXO6, FST, FXYD5, G0S2, GALNS, GDF10, GLYAT, GPR143, GRHL3, GRIA2, GRM4, GRP, HAPLN1, HAS2, HAS3, HES7, HEYL, HHAT, HPSE2, HS3ST2, HSD17B2, HSPA2, IFI27L2, IL11, INA, INSM1, ISL1, ITGA8, ITPR3, KBTBD11, KIAA1755, KIF17, KIF21B, KIRREL3, KITLG, KLF7, KLHL24, L1CAM, LAMA4, LIN28A, LMX1B, LRRC14B, LRRC61, LRRC7, LRRTM3, LYPD1, MED22, MFAP2, MFSD2A, MGAT4B, MLANA, MMP25, MNMIP1, MPZ, MTCL3, NAAA, NEUROD4, NEUROG1, NFIA, NFKBIB, NKD1, NMNAT2, NMNAT3, NOS2, NPPC, NPY5R, NRP2, NRSN1, NSG2, NTRK2, NTS, NXPH4, OLFM3, ONECUT1, ONECUT2, ORM1, P2RX3, P4HA2, PAM, PARM1, PCDHB2, PDGFA, PDGFC, PDLIM1, PDYN, PFKP, PIK3IP1, PITPNM1, PKD1, PKDCC, PLPP4, PLXND1, POLR1H, POU3F2, PPFIA4, PPM1J, PPP1R17, PRRX2, PSD2, PSME1, PYGL, RAB26, RAB32, RAB3A, RAB3C, RABGGTA, RAI2, RAP1GAP2, RARRES2, RASD2, RASL12, RBM24, RGS5, RING1, RIPK4, RNF175, RNF5, RPL17, RPL23, RPL37A, RPS14, RPS20, RPS26, RPS6KA1, RUFY1, RUNX1T1, RUSC2, RXRB, S100A10, SCN4B, SCRN1, SCRT2, SCX, SERPINA5, SERTAD4, SESN2, SH2D2A, SH3BGR, SIX6, SKA1, SLC17A7, SMARCB1, SMARCD3, SMDT1, SMIM10L1, SMIM3, SMPD3, SNAP25, SOCS2, SPDYC, SPNS2, SPOCK2, SPON1, SRRM4, SSC4D, ST6GALNAC5, ST8SIA2, STAT5A, STK32A, STMN3, STOM, SYP, SYT6, TAGLN3, TANC1, TARBP1, TBC1D9, TBX3, TEKT1, TERF2IP, TFAP2A, THBS1, THBS2, TIMP3, TMEM128, TMEM130, TMEM132E, TMEM139, TMEM221, TMEM42, TMEM92, TNFRSF10B, TNNC2, TPPP, TRIB3, TRIM9, TRIML2, TSEN34, TTC38, TTC9B, TTLL9, TTYH2, TUBB2A, UNC5C, WNT2B, WNT5A, WNT5B, XKR7, YPEL4, ZBTB12, ZBTB22, ZNF385B, ZNG1A, ZNHIT3

Column: mmc2.xlsx-PCA_var_genes-Unnamed_2
Caption: See also Figure S3 and **Videos S1**  Data S1. Data related to interspecies comparisons from RNA-seq data analysis and GO term enrichment analysis, related to Figures 4 and 5
Genes (297): ABCG1, ABHD16A, ACKR1, ACOXL, ADIPOR2, ADORA1, AHNAK, ALDH1A3, ALDH4A1, APOL2, APOM, ARL4A, ASAP3, ASCL2, ATAT1, ATP1A2, ATP6V1G2, B3GALT2, B3GALT4, BARHL1, BDP1, BMPR1B, BST2, C1QL4, C1QTNF4, CA4, CACFD1, CACNA1C, CACNA2D2, CADM3, CARD11, CCDC183, CCKBR, CD9, CDH11, CDH15, CDH9, CDK5R2, CELF3, CFAP144, CHRNB1, CHTF8, CMC4, CNTN2, CNTNAP5, COL14A1, COL16A1, COL9A2, CPE, CPLX2, CPNE7, CRIPTO, CSMD3, CTIF, CTSC, DACT1, DACT2, DDAH2, DDX24, DECR2, DENND11, DNAJC28, DPPA2, DPPA4, DRC4, DSCAML1, DSEL, ECH1, EDNRA, EGFL8, ELAVL3, ELOVL2, EMC9, ENOSF1, ENTPD2, EPHA8, ETS1, EVA1B, EVX1, EYA2, F10, FABP3, FAM174B, FAM181A, FAM187A, FAM20A, FBL, FBLIM1, FBXO17, FGF11, FLOT1, FOXA3, FRMD4B, GALNT17, GDF1, GLIS3, GNL1, GRIA2, GRIK2, HAS2, HCN3, HID1, HNRNPL, HSD17B8, IER3, IL11, INKA1, INO80D, INSM1, ITPR3, KALRN, KATNAL2, KCNA6, KCNC3, KCNK1, KCNQ1, KIF21B, KIRREL3, L1CAM, L1TD1, LAMA4, LENG1, LHFPL4, LIN28A, LOXL3, LPL, LRRC14B, LRRC7, LSM2, LTB4R, LY6G6C, LYPD1, LYSET, MEIS2, MFSD2B, MGAT4B, MGLL, MIEF2, MLLT6, MMP24, MOAP1, MPC1, MPZ, MRM1, MRPS12, MRPS18B, MT3, NAALADL1, NBEAL1, NDST3, NELL1, NEUROD1, NEUROG1, NFKBIL1, NHLH1, NID1, NOS1, NPPC, NPR1, NRP2, NTRK1, OLFM3, OLFML2A, OLIG2, P2RX2, PADI2, PAK5, PAQR6, PCDH19, PCSK9, PDIA2, PIGW, PIGZ, PLEKHA6, PLEKHM1, PLPP2, PLPP4, PLPPR1, PLSCR3, POU3F2, POU3F4, PPP1R17, PPP1R18, PRIMA1, PRKG2, PRR3, PRRX1, PRRX2, PRSS56, PRXL2B, PSD2, PSME1, PTEN, PTN, PTPDC1, PTPRN, PVR, PYGL, PYURF, RAD51C, RASSF10, RBFOX3, RELN, RFLNA, RFLNB, RGS8, RING1, RINL, RND2, RND3, RNF5, RPS20, RPS25, RTN4RL2, RXRB, RXRG, S100A16, SALL3, SARS2, SCD5, SCRT1, SCX, SERPINA5, SERPINB6, SERTAD4, SH3PXD2A, SHANK3, SHMT1, SIAH3, SIRT2, SKA1, SLC16A12, SLC7A10, SMPD3, SNAI2, SNAP25, SNAP91, SOCS1, SOX1, SOX3, SPN, SPNS2, SRRM4, SSH3, SSTR2, STMN4, SUSD2, SYBU, SYCP2L, SYT14, TANC1, TAP1, TCEA3, TCF15, TFPI, TGFB2, TGFB3, TGFBI, TH, THSD4, THSD7B, TIGD5, TIMP3, TINF2, TLCD3B, TLL1, TMC6, TMEM119, TMEM121, TMEM130, TMEM141, TMEM82, TMEM92, TNC, TP53INP2, TPPP, TRIM9, TTYH2, TUBB2A, UCP2, UPK1A, VRTN, VSX1, WDR47, WHR1, WNT10B, XKR7, ZBTB22, ZBTB4, ZNF251, ZNF311, ZNF436, ZNF578, ZNF707, ZNF780A, ZNG1A, ZYX

Column: mmc2.xlsx-Gene_species_cluster_TCSeq-Unnamed_3
Caption: See also Figure S3 and **Videos S1**  Data S1. Data related to interspecies comparisons from RNA-seq data analysis and GO term enrichment analysis, related to Figures 4 and 5
Genes (2341): A1BG, ABAT, ABCA2, ABCA3, ABCB7, ABCD1, ABHD12, ABHD17C, ABHD5, ABHD6, ABLIM1, ACADS, ACAP3, ACKR3, ACSF2, ACSL4, ACSS2, ACTA2, ACTG1, ACTN1, ACTN3, ACTR1B, ACTR5, ACVR2A, ADA, ADAM15, ADAM19, ADAM9, ADAMTS1, ADAMTS18, ADAMTS19, ADCK2, ADCY6, ADGRB2, ADGRG1, ADGRL2, ADRA2C, ADSL, AEBP1, AEN, AFAP1, AFDN, AFG3L2, AGAP3, AGBL5, AGPAT2, AGPAT3, AGPAT4, AGTRAP, AHCY, AHSA1, AIF1L, AIG1, AIMP2, AIP, AJUBA, AK1, AK3, AKAP1, AKTIP, ALDH1A1, ALDOA, ALDOC, ALG1, ALG2, ALG8, ALG9, ALKBH2, ALKBH5, ALKBH8, ALPL, ALYREF, AMD1, AMFR, AMIGO1, AMMECR1, AMOT, AMPH, ANAPC1, ANKRD13A, ANKRD13B, ANKRD34B, ANKRD6, ANKZF1, ANLN, ANO8, ANOS1, ANTXR1, ANXA11, ANXA5, ANXA6, AP1M1, AP1M2, AP1S1, AP2S1, AP3B1, AP5M1, APBB1, APBB3, APCDD1, APEX2, APLP1, APOE, APRT, ARAP1, ARF3, ARFGAP3, ARG2, ARHGAP10, ARHGAP24, ARHGAP32, ARHGAP33, ARHGAP45, ARHGEF10L, ARHGEF12, ARHGEF17, ARHGEF19, ARHGEF25, ARHGEF4, ARHGEF40, ARHGEF7, ARHGEF9, ARID3A, ARID4A, ARK2C, ARL10, ARL2, ARL2BP, ARL4A, ARL4C, ARL4D, ARL6IP5, ARMCX3, ARMCX6, ARNT2, ARPIN, ARRDC4, ART5, ARVCF, ARX, ASB8, ASGR1, ASNS, ASS1, ASTN1, ASXL1, ATF5, ATL1, ATP1A2, ATP1B2, ATP2B1, ATP5MC1, ATP5MF, ATP5MK, ATP6V0A2, ATP6V0B, ATP6V0D1, ATP6V0E1, ATP6V1D, ATP6V1E1, ATP8A1, ATP8B2, ATPAF1, ATRNL1, ATXN10, ATXN7L2, AUNIP, AVEN, AXIN2, AXL, B3GALNT1, B3GNT2, B4GALNT3, B9D1, BAALC, BACE1, BAG1, BAG2, BAIAP2L1, BARHL1, BASP1, BAX, BBC3, BBS1, BBS2, BCAM, BCAR3, BCAS3, BCAS4, BCAT1, BCCIP, BCKDHA, BCKDHB, BCL2L11, BCL7A, BCLAF1, BCO1, BCORL1, BEND3, BEX1, BEX2, BLCAP, BMF, BMP7, BMS1, BNIP1, BNIP3L, BOC, BOLA1, BOP1, BORCS6, BORCS7, BPGM, BRF1, BRIX1, BRSK1, BSCL2, BSDC1, BST2, BTBD6, BTG1, BTN2A1, BZW1, C1D, C1QBP, C1QTNF6, C1R, C1RL, C2CD4C, CA14, CA2, CABYR, CACHD1, CACNA1H, CACNG4, CACNG6, CACNG7, CACYBP, CADM1, CADM3, CADM4, CALCOCO1, CALD1, CALM1, CAMK1, CAMK2N1, CAMLG, CAND2, CAP2, CAPG, CAPN1, CAPN5, CAPN6, CAVIN3, CBFA2T2, CBLB, CBX8, CCDC107, CCDC136, CCDC137, CCDC160, CCDC184, CCDC191, CCDC28A, CCDC32, CCDC47, CCDC50, CCDC57, CCDC59, CCDC6, CCDC66, CCDC8, CCDC80, CCDC85B, CCDC85C, CCDC86, CCDC88C, CCDC93, CCKBR, CCN2, CCNA2, CCNB1, CCNB1IP1, CCNB2, CCNC, CCND1, CCNE2, CCNG2, CCNI, CCNYL1, CCT2, CCT4, CCT5, CCT7, CCT8, CD24, CD2AP, CD40, CD59, CD74, CD82, CD83, CD99, CD99L2, CDA, CDAN1, CDC123, CDC37, CDC42EP4, CDC6, CDCA2, CDCA4, CDCA7, CDH11, CDH2, CDH20, CDH23, CDH3, CDH6, CDK14, CDK18, CDK19, CDK2, CDK2AP1, CDK5RAP3, CDKN2D, CDO1, CDON, CDT1, CEBPZ, CELF2, CELF5, CELSR2, CEND1, CENPA, CENPU, CEP164, CEP170B, CEP41, CETN2, CFAP298, CFAP77, CGN, CHAC2, CHAF1A, CHCHD4, CHCHD6, CHD2, CHD3, CHD6, CHEK1, CHEK2, CHGB, CHKA, CHPF, CHST2, CIB1, CIB2, CIBAR1, CISD2, CKB, CKS1B, CLASP1, CLBA1, CLCC1, CLDN1, CLDN6, CLIP3, CLMP, CLN6, CLSPN, CLSTN3, CLTA, CLUH, CLYBL, CMBL, CMSS1, CNPY2, CNRIP1, CNTNAP1, CNTROB, COG1, COG7, COL11A1, COL1A1, COL1A2, COL2A1, COL4A1, COL4A2, COL4A5, COL4A6, COL5A1, COL5A2, COL9A1, COLEC12, COMMD3, COMMD4, COMMD5, COPRS, COPS3, COQ2, COQ8A, CPAMD8, CPE, CPLANE2, CPXM1, CRABP1, CRADD, CRAT, CRB2, CREB3L2, CREB3L4, CREBZF, CRELD1, CRELD2, CRIP2, CRIP3, CRLF3, CRMP1, CROT, CRTAP, CRTC3, CRYBA1, CRYL1, CRYZL1, CSE1L, CST3, CSTF2, CTBP2, CTDP1, CTDSP2, CTH, CTHRC1, CTNNA2, CTNND2, CTPS1, CTSH, CTSK, CTSV, CTSZ, CUEDC2, CUL4A, CUL7, CUL9, CUX1, CXADR, CXCR4, CXXC5, CYTH1, DACH1, DARS2, DAZAP1, DAZAP2, DBI, DBNDD1, DBNDD2, DBT, DCAF12, DCAF13, DCAF5, DCAF8, DCLK2, DCPH1, DCTN2, DCUN1D4, DCUN1D5, DCX, DDAH1, DDHD2, DDIAS, DDIT4L, DDX18, DDX21, DDX28, DDX39A, DDX46, DECR1, DENND2A, DENND4B, DENND6B, DENR, DEPDC1, DERL2, DESI2, DET1, DGKD, DGLUCY, DHX32, DHX33, DHX37, DHX9, DIAPH1, DIAPH3, DIMT1, DIP2A, DKC1, DKK1, DKK3, DLAT, DLG4, DLGAP4, DMD, DMKN, DMRT3, DMRTA1, DMRTA2, DNA2, DNAJA1, DNAJB11, DNAJB4, DNAJB5, DNAJB6, DNAJC11, DNAJC2, DNAJC24, DNAJC3, DNAJC4, DNAJC7, DNAJC8, DNAL4, DNASE2, DNER, DNMBP, DNMT1, DNMT3B, DNTTIP2, DOHH, DOK1, DOK5, DPF1, DPH2, DPH3, DPH5, DPM1, DPP3, DPP7, DPP9, DPYSL2, DPYSL5, DRG1, DSCC1, DSP, DSTN, DTNB, DTX1, DTX3, DTX4, DUS3L, DUSP1, DUSP22, DUSP23, DUSP3, DUSP4, DUSP6, DVL3, DYNLL1, DYNLT2B, E2F4, EBF4, EBNA1BP2, ECD, ECHDC1, ECHDC3, ECI2, EEF1AKMT4, EEF1E1, EEF1G, EEF2, EFEMP2, EFHD1, EFNA5, EFNB1, EFNB2, EGLN3, EHBP1, EIF2AK3, EIF2B4, EIF2S1, EIF2S2, EIF2S3B, EIF3A, EIF3B, EIF3E, EIF3F, EIF3I, EIF3L, EIF4A1, EIF4A3, EIF4B, EIF4G1, EIF5B, ELFN1, ELK3, ELMOD3, ELN, ELOA, ELOF1, ELOVL2, ELOVL5, EMB, EMG1, EMID1, EMILIN3, EML2, EML3, EML4, EMP3, EMX2, ENC1, ENGASE, ENO2, ENO3, ENOPH1, ENOX2, ENTPD4, ENTR1, EPB41L5, EPCAM, EPHA4, EPHA7, EPHB1, EPHB2, EPHX2, ERAP1, ERCC6L, ERGIC3, ERMP1, ESD, ESRP1, ETF1, ETFB, ETHE1, ETS2, ETV1, ETV4, EVL, EXD3, EXO1, EXOC4, EXOC5, EXOSC1, EXOSC2, EXOSC3, EXOSC4, EXOSC5, EXOSC8, EXOSC9, EXT1, EYA2, F11R, FAIM, FAM110A, FAM110B, FAM111A, FAM131B, FAM161A, FAM168B, FAM174C, FAM193B, FAM216A, FAM217B, FAM219A, FAM219B, FAM222A, FAM229B, FAM234B, FAM89B, FANCD2, FARP1, FARSB, FASTKD1, FASTKD4, FASTKD5, FAXDC2, FBLIM1, FBLN1, FBLN2, FBN1, FBXL14, FBXL5, FBXO30, FBXO34, FBXO7, FBXO8, FBXW9, FCF1, FEN1, FERMT2, FEZ1, FEZF1, FEZF2, FGF12, FGFBP3, FGFR3, FGFR4, FGFRL1, FHIP2B, FHL2, FIBCD1, FIG4, FIGNL2, FJX1, FKBP11, FKBP1A, FKBP1B, FKBP3, FKBP9, FLNB, FLYWCH1, FMNL2, FN1, FNDC3A, FNDC4, FNDC5, FOSL2, FOXA3, FOXB1, FOXD3, FOXJ1, FOXK1, FOXM1, FOXP4, FRAT2, FREM2, FRMD4A, FRMD4B, FRZB, FST, FXN, FXYD6, FZD1, FZD2, FZD5, FZD7, FZD8, FZD9, G6PC3, GAA, GAB2, GABARAP, GABARAPL1, GABRA3, GABRB3, GAD1, GADD45GIP1, GALE, GALK1, GALM, GALNS, GALNT12, GALNT16, GALP, GAP43, GAR1, GAREM1, GARRE1, GAS1, GATC, GATM, GBF1, GCH1, GCHFR, GCLM, GDAP1, GDF10, GDI1, GEMIN4, GEMIN5, GET3, GFPT2, GGT7, GINS1, GINS3, GINS4, GLB1, GLB1L, GLDC, GLMP, GLRX3, GMDS, GMNN, GMPS, GNG3, GNL2, GNL3, GNL3L, GNPDA1, GNPNAT1, GPATCH4, GPC1, GPC2, GPC4, GPI, GPM6A, GPM6B, GPR108, GPR137B, GPR143, GPR153, GPR173, GPR176, GPRIN1, GPS2, GPSM1, GPSM2, GPX1, GPX3, GPX7, GREB1L, GRK5, GRWD1, GSDME, GSE1, GSN, GSPT1, GSR, GSTA4, GSTK1, GSTM1, GSTM3, GSTM4, GTF3A, GTF3C2, GTPBP4, GUCA1A, GUCY1B1, GUF1, GYPC, HABP4, HACD1, HACD2, HACL1, HADHA, HADHB, HAS3, HAT1, HAUS4, HDAC1, HDAC11, HDAC6, HDAC9, HEATR1, HECTD2, HEPH, HERC1, HES1, HES3, HES4, HES6, HESX1, HEXIM1, HIF3A, HIPK2, HK1, HM13, HMBS, HMGA1, HMGA2, HMGCL, HMGCS1, HMGN3, HNRNPAB, HNRNPF, HNRNPM, HOMER1, HOMER3, HPS4, HS1BP3, HS6ST1, HSP90AA1, HSPA4, HSPA5, HSPA8, HSPA9, HSPB1, HSPD1, HSPG2, HSPH1, HYI, IAH1, IARS2, ICMT, ID4, IDE, IDH1, IDI1, IFI6, IFRD2, IFT140, IFT20, IFT46, IFT52, IFT81, IGBP1, IGDCC3, IGFBP2, IGFBP5, IGFBPL1, IGLON5, IGSF21, IL11RA, IL13RA1, IL17RD, IL27RA, IL6ST, ILDR2, IMP3, IMPDH2, INA, ING4, INIP, INO80B, INPPL1, INSIG1, INTS5, IPO11, IPO13, IQCE, IQCK, IQSEC1, IRF2, IRF2BPL, IRF3, IRS2, IRS4, IRX1, IRX2, ISG20L2, ISOC1, ISYNA1, ITFG1, ITFG2, ITGB5, ITM2B, ITPKB, JAK1, JAM2, JAM3, JUN, JUND, KANK2, KANSL3, KCMF1, KCNG1, KCNJ4, KCNK5, KCNN1, KCTD11, KCTD12, KCTD14, KDM1B, KDM3A, KDM4A, KDM4B, KDM5B, KDM6B, KHDRBS3, KHNYN, KIAA1549, KIF13B, KIF1B, KIF1C, KIF20A, KIF21B, KIF5A, KIFAP3, KIRREL2, KIT, KITLG, KLC4, KLF10, KLF15, KLF16, KLHDC8A, KLHDC8B, KLHL13, KLHL14, KLHL21, KLRG2, KMT2E, KMT5A, KRABD2, KRT10, KRT18, KRT8, KYAT1, L2HGDH, LAGE3, LAMB2, LAMP1, LAMP5, LAMTOR4, LANCL2, LAP3, LAPTM4B, LARGE2, LARP7, LAS1L, LBH, LDB2, LEMD3, LETMD1, LFNG, LGALS1, LGALSL, LGMN, LGR4, LHFPL2, LHFPL6, LHPP, LHX2, LIG4, LIMD2, LIN28A, LIN37, LIN7A, LINGO1, LIPA, LIPG, LITAF, LIX1L, LLGL2, LLPH, LMBR1L, LMBRD1, LMF1, LMNA, LMO1, LMO4, LMOD1, LOXL1, LOXL3, LPCAT3, LPIN1, LRAT, LRATD1, LRATD2, LRBA, LRFN1, LRP10, LRP11, LRP2, LRP3, LRP4, LRPPRC, LRR1, LRRC1, LRRC10B, LRRC23, LRRC3, LRRC59, LRRC75B, LRRC8B, LRRN1, LRRN2, LSAMP, LSG1, LSM10, LSM12, LSM3, LSR, LTA4H, LTBP4, LTV1, LYAR, LYN, LYPD1, LYPLA2, LYRM9, LYSMD1, LZTS3, M6PR, MAB21L2, MACO1, MACROD1, MADD, MAF, MAFG, MAGED1, MAGEL2, MAGI3, MAGOHB, MAK16, MAL2, MAML3, MAN2A2, MAN2B1, MAOB, MAP1A, MAP1LC3A, MAP2, MAP2K3, MAP2K6, MAP3K10, MAP4, MAP6, MAPK11, MAPK12, MAPK8IP1, MAPK8IP2, MAPK8IP3, MAPKAPK3, MARCKS, MARS2, MARVELD1, MAT2B, MATCAP2, MB21D2, MCAM, MCM10, MCM3, MCM4, MCM8, MDK, MDN1, ME3, MECOM, MECP2, MED17, MEF2D, MEGF6, MEGF9, MEIS2, MELK, MERTK, METAP1, METTL1, METTL13, METTL25, METTL25B, MEX3B, MGAT3, MGMT, MGST1, MIB2, MICAL1, MID1, MIMS2, MIPEP, MIS18A, MKRN1, MKRN2, MKS1, MLF1, MLLT11, MLLT3, MMP14, MMP15, MMP2, MMP24OS, MMRN1, MND1, MOB3A, MON1A, MORC4, MORN4, MOV10, MOXD1, MPC2, MPHOSPH6, MPRIP, MPV17L2, MRAS, MRC2, MREG, MRM2, MRPL11, MRPL12, MRPL15, MRPL17, MRPL20, MRPL21, MRPL3, MRPL36, MRPL47, MRPL49, MRPL52, MRPS15, MRPS24, MRPS27, MRPS34, MRPS7, MRTO4, MSI1, MSMO1, MSRB2, MSX1, MSX2, MTCL1, MTERF4, MTFR1L, MTFR2, MTG1, MTHFD1L, MTHFD2, MTHFR, MTMR3, MTMR4, MTURN, MVP, MXD3, MXD4, MXI1, MYBBP1A, MYBL2, MYCL, MYH9, MYL6B, MYL9, MYLK, MZF1, NAA15, NAA30, NAA38, NAA50, NAB1, NACC1, NAE1, NAF1, NAGA, NAGPA, NALF2, NAMPT, NANS, NAP1L5, NASP, NATD1, NAV2, NBAS, NBR1, NCALD, NCAM1, NCAN, NCAPG2, NCAPH, NCBP1, NCDN, NCKAP5L, NCLN, NCOA3, NCOA5, NDC1, NDFIP1, NDN, NDRG2, NDRG4, NDUFA9, NDUFAF3, NDUFAF8, NDUFB2, NDUFB6, NDUFS6, NEDD9, NEFM, NEK6, NEK8, NELL2, NEO1, NES, NETO2, NFE2L3, NGRN, NHP2, NHSL1, NICN1, NID1, NIFK, NINL, NIPSNAP1, NIPSNAP2, NISCH, NIT1, NIT2, NKAIN4, NKRF, NKX6-1, NLGN3, NLGN4X, NLN, NMB, NME2, NME3, NNT, NOA1, NOB1, NOCT, NOD1, NOL10, NOL4L, NOL6, NOL7, NOLC1, NOP10, NOP16, NOP2, NOP53, NOP56, NOP58, NOS2, NOTCH2, NOVA2, NPC1, NPC2, NPEPL1, NPHP4, NPM1, NPPC, NPR2, NPTXR, NR2C2AP, NR2E1, NR2F1, NR6A1, NRARP, NRBP1, NRBP2, NRCAM, NRG1, NRIP1, NRIP3, NSG1, NSMCE1, NSUN2, NSUN7, NT5M, NTAQ1, NTM, NTMT1, NUAK1, NUAK2, NUCB2, NUCLEOLIN, NUDC, NUDCD1, NUDT15, NUDT16, NUFIP1, NUMB, NUP107, NUP155, NUP188, NUP37, NUP54, NUP62, NUP62CL, NUP88, NXN, NYAP1, OAF, OAT, OGT, OIP5, OLFM3, OLFML3, OPLAH, OPTN, ORC1, ORC2, ORC5, ORC6, OSBPL2, OSTC, OTUD6B, OTX2, OXA1L, OXLD1, OXR1, P2RY11, P3H3, P4HA2, P4HTM, PA2G4, PABPC1, PABPC3, PABPC4, PACS2, PAICS, PAK3, PALB2, PALLD, PALM, PALM3, PAM, PAMR1, PAN2, PANX1, PAOX, PARG, PARP16, PARP6, PARPBP, PARVA, PARVB, PAWR, PAX3, PAX6, PBX3, PBXIP1, PCDH1, PCDH18, PCDH19, PCDH7, PCED1A, PCGF6, PCIF1, PCLAF, PCSK4, PCSK5, PCYT1B, PCYT2, PDCD4, PDCL3, PDE6B, PDGFC, PDGFRB, PDIA3, PDIA4, PDIA5, PDK2, PDLIM1, PDLIM4, PDP1, PDSS1, PDXK, PDZD4, PECR, PEPD, PERP, PES1, PEX11B, PEX6, PFDN4, PFKFB4, PFN1, PGAM5, PGAP1, PGGHG, PGK1, PGM1, PHB1, PHC2, PHETA1, PHF19, PHF2, PHF21A, PHF21B, PHF5A, PHKA1, PHLDB1, PHLDB2, PHLPP1, PHYKPL, PI4KB, PIGM, PIGS, PIK3C2B, PIK3CB, PIK3R1, PIM2, PINK1, PIPOX, PITPNC1, PJA1, PKDCC, PKIA, PKNOX2, PLA2G3, PLA2G6, PLA2G7, PLAGL1, PLCB3, PLCD1, PLCD3, PLCH1, PLD2, PLEKHA4, PLEKHG5, PLEKHH1, PLEKHO1, PLOD2, PLP1, PLPP3, PLTP, PLXNA2, PLXNA3, PLXNB2, PMEL, PNCK, PNMA3, PNO1, PNP, PNPT1, PNRC1, PODXL, PODXL2, POLA1, POLD4, POLR1A, POLR1B, POLR1C, POLR1D, POLR1G, POLR2F, POLR2I, POLR3B, POLR3G, POLR3GL, POMP, POMT1, POP7, POU3F2, POU3F3, PPAN, PPARD, PPAT, PPCDC, PPID, PPIL1, PPM1G, PPM1H, PPOX, PPP1CC, PPP1R13L, PPP1R14B, PPP1R17, PPP1R26, PPP1R35, PPP1R3C, PPP2R1B, PPRC1, PRDM16, PRDX1, PRDX4, PRELID1, PREX1, PRICKLE3, PRIM1, PRKAR1B, PRKCD, PRKCSH, PRKCZ, PRKX, PRMT1, PRMT2, PRMT5, PRMT6, PROCA1, PROS1, PROSER2, PROSER3, PRPF19, PRPF40B, PRPS1, PRPS2, PRPSAP1, PRR13, PRR5L, PRRX2, PRSS35, PRSS56, PRSS8, PRTG, PSAT1, PSD, PSEN2, PSMA3, PSMA7, PSMB1, PSMB5, PSMC2, PSMC5, PSMD1, PSMD12, PSMD14, PSMD3, PSME3, PSME4, PSMG1, PTBP3, PTDSS1, PTGES2, PTGR1, PTGR3, PTPMT1, PTPN2, PTPN21, PTPRD, PTPRF, PTPRS, PTPRU, PTX3, PUM3, PUS1, PUS3, PUS7, PWP1, PWWP2B, PXDN, PYGL, PYM1, QTRT2, R3HCC1, RAB11FIP1, RAB15, RAB24, RAB25, RAB31, RAB32, RAB34, RAB3A, RAB3B, RAB3D, RAB3IP, RAB4A, RAB5B, RAB5IF, RAB6B, RABEP2, RABEPK, RABGAP1, RABGGTB, RACK1, RAD51, RAD54L, RAI1, RALB, RALGDS, RALGPS2, RAN, RANBP1, RARA, RARB, RARG, RASSF3, RASSF4, RAX, RBBP8, RBL2, RBM19, RBM22, RBM24, RBM3, RBM4B, RBM5, RBMS1, RBMXL1, RBP1, RBPMS, RBPMS2, RCC1, RCL1, RDH10, RELA, REM2, REPIN1, RETREG3, REXO2, RFC2, RFC3, RFWD3, RFX2, RFX3, RFX4, RGS19, RGS3, RHBDD2, RHBDD3, RHBDL3, RHOB, RHOBTB1, RHOBTB2, RHOBTB3, RHOC, RHPN1, RIC8B, RILPL1, RIMKLB, RIMS3, RIOK1, RIOX2, RITA1, RNASE4, RNASEH1, RNASET2, RND1, RND3, RNF103, RNF122, RNF130, RNF144A, RNF157, RNF169, RNF175, RNF182, RNF215, RNF24, RNPEPL1, ROBO2, ROR1, ROR2, RPF2, RPL12, RPL13, RPL13A, RPL15, RPL17, RPL22, RPL22L1, RPP25, RPP30, RPP40, RPRM, RPS11, RPS15A, RPS19BP1, RPS27, RPS3, RPS6KA2, RPS8, RPUSD4, RRAS, RRAS2, RRM2, RRP1, RRP12, RRP15, RRP36, RRP9, RRS1, RSAD1, RSL1D1, RSPO1, RSPO2, RSPO3, RSU1, RTL5, RTN1, RTN3, RTN4R, RTN4RL1, RUFY3, RUSC2, S100A10, S100A11, S100A13, S1PR1, SAAL1, SACK1G, SALL1, SALL4, SAMD14, SAMTOR, SAP30L, SARM1, SASH1, SAT1, SBF1, SBK2, SCAMP5, SCARF2, SCD5, SCG3, SCLY, SCMH1, SCML2, SCPEP1, SCRN1, SCRN2, SCUBE1, SCUBE2, SCUBE3, SDAD1, SDC1, SDF2L1, SDHAF4, SDHD, SDK2, SDR39U1, SDSL, SEC11C, SEC61A1, SEC61B, SEH1L, SEL1L, SEL1L3, SELENOH, SELENOI, SELENON, SELENOW, SEMA3A, SEMA3C, SEMA4F, SEMA6A, SEMA6B, SEMA6C, SENP3, SENP7, SEPHS1, SEPTIN3, SEPTIN5, SEPTIN6, SERBP1, SERGEF, SERINC5, SERPINB6, SESN3, SET, SETSIP, SEZ6L2, SF3A3, SF3B4, SFRP2, SFXN2, SFXN4, SGSM2, SH2B1, SH3D19, SHC2, SHD, SHISA2, SHISA4, SHISAL2B, SHLD1, SHMT2, SHROOM3, SIAH2, SIGMAR1, SIL1, SIPA1L2, SIRAL1, SIRT3, SIRT7, SIX3, SIX4, SKIDA1, SLC19A1, SLC1A5, SLC20A1, SLC22A17, SLC25A10, SLC25A12, SLC25A13, SLC25A20, SLC25A27, SLC25A28, SLC25A32, SLC25A33, SLC25A37, SLC25A38, SLC25A39, SLC26A2, SLC27A1, SLC29A1, SLC2A1, SLC31A1, SLC35A1, SLC35B1, SLC35D1, SLC35F2, SLC38A1, SLC38A12, SLC39A1, SLC39A14, SLC41A3, SLC43A3, SLC44A1, SLC45A3, SLC49A4, SLC4A8, SLC50A1, SLC5A6, SLC66A1, SLC6A8, SLC7A2, SLC7A5, SLC7A6, SLC7A8, SLIRP, SLIT2, SMAD3, SMAP2, SMARCC2, SMC6, SMIM29, SMOC1, SMYD3, SNAP23, SND1, SNN, SNRNP40, SNRPA1, SNRPB, SNRPC, SNRPD1, SNRPD3, SNRPF, SNRPG, SNRPN, SNX25, SNX8, SOCS2, SOCS3, SORBS3, SORCS2, SOX1, SOX10, SOX3, SOX4, SOX6, SOX9, SP5, SPA17, SPACA6, SPAG9, SPARC, SPDL1, SPHK1, SPINT1, SPIRE1, SPOCK1, SPON1, SPOP, SPRY1, SPRY2, SPSB3, SPTAN1, SPTBN2, SRD5A3, SREBF2, SRF, SRFBP1, SRGAP3, SRM, SRP19, SRR, SRSF2, SS18L2, SSBP1, SSBP2, SSBP3, SSBP4, SSH2, SSR3, SSRP1, SSU72, ST3GAL1, ST6GAL1, ST6GALNAC4, STARD3NL, STARD7, STAT2, STEAP3, STK26, STK39, STK40, STMN2, STMN3, STMP1, STN1, STOM, STOX1, STRA6, STXBP1, STXBP2, SUGP2, SULF1, SULT4A1, SUN2, SUOX, SUPT16H, SUPT3H, SUPT7L, SUPV3L1, SVBP, SVIL, SYNGR1, SYNGR2, SYT11, SYT17, SYT7, TAB1, TAC3, TACC2, TAF1D, TAGLN, TAGLN2, TAGLN3, TANC1, TARBP1, TARBP2, TBC1D16, TBC1D30, TBC1D4, TCEA2, TCEAL7, TCFL5, TCN2, TCP1, TCTN1, TCTN2, TDG, TDRKH, TDRP, TECPR2, TEKT2, TELO2, TENT5A, TERF2IP, TEX10, TEX2, TEX264, TFAM, TFAP2A, TFAP2B, TFAP2C, TFB2M, TFDP1, TGFBI, TGIF1, TGS1, THBS3, THEM6, THOP1, THY1, TIGAR, TIGD1, TIMCC, TIMM10, TIMM23, TIMM44, TIMM8A, TIMM8B, TIMP1, TIMP2, TIPARP, TIPE1, TIPIN, TJP2, TLCD1, TLE1, TLE5, TM2D3, TMA16, TMED1, TMED2, TMED4, TMEM101, TMEM106C, TMEM107, TMEM109, TMEM126B, TMEM131L, TMEM132A, TMEM141, TMEM147, TMEM14A, TMEM151B, TMEM158, TMEM169, TMEM178A, TMEM187, TMEM198, TMEM219, TMEM231, TMEM25, TMEM250, TMEM47, TMEM59, TMEM59L, TMEM65, TMEM74, TMEM8B, TMEM9, TMSB15A, TMSB4X, TMUB2, TNC, TNFAIP1, TNFAIP8, TNFRSF10B, TNFRSF12A, TNFRSF21, TNFRSF25, TNNI3, TNNT1, TNRC18, TNS3, TOE1, TOM1L1, TOMM40, TOR1A, TOX3, TP53, TP53BP1, TP53INP1, TPD52, TPGS2, TPM1, TPM2, TPM3, TPMT, TPPP3, TPRG1L, TRAF5, TRAK1, TRAM1L1, TRAPPC2L, TRAPPC9, TRIM2, TRIM21, TRIM37, TRIM44, TRIM5, TRIM68, TRIM71, TRIM8, TRIP13, TRMT1, TRMT10C, TRMT6, TRMT61A, TRPM4, TRPT1, TRPV1, TSC22D3, TSEN15, TSHZ1, TSKU, TSLIG3A, TSPAN15, TSPAN17, TSPAN18, TSPAN2, TSPAN31, TSPAN33, TSPAN5, TSPAN7, TSPOAP1, TSPYL4, TSR1, TTC12, TTC23, TTC29, TTC3, TTC32, TTF2, TTLL1, TUBA1C, TUBB2A, TUBG1, TUBG2, TULP1, TULP3, TUT4, TWNK, TXLNG, TXNDC17, TXNIP, TYK2, U2AF2, UACA, UBALD1, UBALD2, UBE2D4, UBE2E2, UBE2K, UBE3D, UBTD1, UBTF, UBXN6, UBXN8, UCHL1, UCHL3, UCK1, UFD1, UGP2, ULK1, ULK3, UMPS, UNC119, UNC13B, UNC5B, UNK, UPP1, URB2, UROD, USE1, USO1, USP11, USP14, USP20, USP21, USP30, USP36, USP38, USP40, UTP14A, UTP15, UTP18, UTP20, UTP25, UTP4, UTP6, VAMP1, VAMP2, VAMP8, VANGL2, VASH1, VCAM1, VEGFB, VGLL4, VIM, VKORC1, VMA22, VOPP1, VPS37D, VPS54, VRK1, VSNL1, VSTM2L, VWA5A, WASF2, WASF3, WASHC3, WASHC5, WBP1, WDR12, WDR13, WDR3, WDR37, WDR4, WDR43, WDR45, WDR54, WDR5B, WDR62, WDR74, WDR75, WDR77, WDR86, WFDC2, WFS1, WLS, WNT4, WNT5B, WNT7A, WNT7B, WNT8B, WSCD1, WWC1, XBP1, XPO5, XPOT, XRCC1, XRCC5, XTBD1, YARS2, YBX3, YDJC, YJU2B, YPEL1, YPEL3, YPEL5, YRDC, YTHDF1, YWHAB, YWHAH, ZBED1, ZBTB16, ZBTB17, ZBTB18, ZBTB2, ZBTB24, ZBTB5, ZC4H2, ZCCHC18, ZDHHC1, ZDHHC12, ZDHHC2, ZDHHC3, ZEB1, ZEB2, ZFAND3, ZFHX4, ZFP36L1, ZFP90, ZFYVE27, ZGRF1, ZHX2, ZIC1, ZIC4, ZKSCAN3, ZMAT1, ZMPSTE24, ZMYND19, ZNF114, ZNF124, ZNF200, ZNF202, ZNF213, ZNF217, ZNF250, ZNF277, ZNF337, ZNF34, ZNF395, ZNF419, ZNF423, ZNF428, ZNF467, ZNF512, ZNF516, ZNF521, ZNF544, ZNF552, ZNF564, ZNF581, ZNF584, ZNF609, ZNF616, ZNF622, ZNF668, ZNF697, ZNF711, ZNF740, ZNF775, ZNF784, ZNF821, ZNF827, ZNF862, ZNF90, ZNHIT2, ZNRF2, ZPR1, ZSCAN1, ZSCAN10, ZSCAN18, ZSCAN26, ZSCAN30, ZW10, ZWILCH

Column: mmc2.xlsx-genes_moved_robust-Unnamed_0
Caption: See also Figure S3 and **Videos S1**  Data S1. Data related to interspecies comparisons from RNA-seq data analysis and GO term enrichment analysis, related to Figures 4 and 5
Genes (526): ABCB7, ABHD12, ACKR3, ACSL4, ACTA2, ACTN3, ADA, ADAM9, ADAMTS19, ADGRL2, AFAP1, AFG3L2, AGBL5, AGPAT2, AHCY, AIG1, ALDOA, ALG1, ALKBH2, ALKBH5, ANKRD13A, ANKZF1, ANOS1, ARHGEF10L, ARHGEF9, ARK2C, ARL4A, ARL4C, ARL4D, ASGR1, ASNS, ASTN1, ATP2B1, ATP5MF, ATP8A1, ATPAF1, ATRNL1, ATXN10, B3GNT2, B4GALNT3, BAIAP2L1, BASP1, BCAM, BCAR3, BCAS4, BCAT1, BCKDHA, BCKDHB, BCL2L11, BLCAP, BMP7, BOC, BORCS6, BSCL2, BST2, C1D, C1QTNF6, CA2, CABYR, CACNA1H, CADM1, CAMK1, CAMK2N1, CAPN1, CAVIN3, CCDC136, CCDC28A, CCDC88C, CCKBR, CCNB1IP1, CCND1, CCT4, CCT8, CD24, CD40, CDC42EP4, CDH23, CDH6, CDK18, CDK2AP1, CEND1, CENPA, CETN2, CHCHD4, CHCHD6, CHGB, CIB1, CKS1B, CLDN1, CLMP, CLSPN, CNRIP1, COL1A1, COQ8A, CPAMD8, CPE, CPLANE2, CPXM1, CRABP1, CRADD, CRIP2, CRMP1, CRYBA1, CST3, CTH, CTPS1, DACH1, DBI, DBNDD1, DBNDD2, DBT, DCLK2, DDX39A, DGKD, DGLUCY, DHX33, DKK3, DMRTA1, DNAJB5, DNAJC2, DNAJC24, DNAL4, DNER, DNMT1, DOK1, DPP9, DTNB, DTX1, DUSP22, E2F4, EIF2AK3, EIF2S3B, EIF3A, ELFN1, ELK3, ELMOD3, ELOVL2, ELOVL5, ENGASE, ENO3, ENTR1, EPB41L5, EPHA4, ERAP1, ERMP1, ETHE1, ETS2, ETV1, ETV4, EXO1, EYA2, FAM131B, FAM222A, FAM234B, FARP1, FBXO30, FEZ1, FEZF1, FGF12, FKBP3, FMNL2, FNDC3A, FNDC5, FOXJ1, FZD1, FZD2, FZD7, GAA, GAB2, GABRA3, GALE, GALNS, GALNT12, GALNT16, GAP43, GAS1, GBF1, GDF10, GEMIN5, GET3, GFPT2, GGT7, GINS1, GINS4, GLMP, GMDS, GNPDA1, GPATCH4, GPC1, GPR143, GPR153, GPS2, GPX3, GSDME, GSE1, HAS3, HAT1, HESX1, HEXIM1, HMGA2, HMGCS1, HMGN3, HNRNPF, HOMER3, HS6ST1, HSPA4, HSPA9, IAH1, IARS2, IFI6, IFT46, IGDCC3, IGFBP2, IL11RA, INA, INPPL1, IQCK, IRF2, IRS2, ITPKB, KCNK5, KIF13B, KIF1C, KIF5A, KIT, KLHL13, KLHL14, KRT10, LAMB2, LAMP5, LBH, LFNG, LGALSL, LGMN, LHFPL6, LHPP, LHX2, LIG4, LIMD2, LIPG, LITAF, LMO4, LRAT, LRATD1, LRFN1, LRP2, LRRC1, LTBP4, LYPD1, LZTS3, M6PR, MACO1, MAF, MAGED1, MAGI3, MAL2, MAOB, MAP1LC3A, MAP2K6, MAP4, MAPK11, MAPK12, MARS2, MARVELD1, MB21D2, MCAM, MDN1, MECOM, MEF2D, MEIS2, MERTK, MICAL1, MIMS2, MKRN2, MLLT11, MORN4, MOXD1, MPC2, MRC2, MRTO4, MSMO1, MSX1, MVP, MYL6B, MZF1, NATD1, NBAS, NCAM1, NCOA3, NCOA5, NDRG4, NDUFS6, NEFM, NEK8, NELL2, NIPSNAP1, NIT2, NLGN4X, NLN, NMB, NOA1, NOS2, NPPC, NR2E1, NRCAM, NT5M, NTM, NTMT1, NUDT15, NUP62CL, OGT, OIP5, OLFM3, OLFML3, OPTN, ORC1, OSTC, OTUD6B, OXLD1, OXR1, P4HTM, PABPC1, PABPC3, PALM3, PAM, PANX1, PARG, PARP16, PARVA, PAX3, PBX3, PCDH19, PDCL3, PDE6B, PDP1, PERP, PFKFB4, PGAP1, PHLDB2, PIGM, PIK3R1, PINK1, PIPOX, PLA2G3, PLA2G7, PLAGL1, PLCD1, PLCD3, PLCH1, PLEKHO1, PLTP, PLXNA3, PMEL, PNPT1, POLR3B, PPIL1, PPM1G, PPP1R13L, PPP1R17, PPP1R35, PPP2R1B, PRICKLE3, PRKCSH, PRKCZ, PRMT2, PRMT6, PROS1, PROSER2, PRPS1, PRSS8, PRTG, PTBP3, PTPN2, PTPRD, PTPRU, PTX3, PUS7, PYGL, QTRT2, RAB31, RABEP2, RACK1, RAN, RASSF3, RAX, RBL2, RBM24, RBM5, RBPMS2, RCC1, RDH10, REM2, RFX4, RHOC, RIMS3, RNF130, RNF182, RNF215, ROR2, RPL12, RPL15, RPL17, RPL22, RPUSD4, RRAS2, RTL5, RTN1, RTN4R, RTN4RL1, S100A10, S100A11, SALL1, SALL4, SAMD14, SBF1, SBK2, SCML2, SCPEP1, SDC1, SEL1L3, SEMA3A, SEMA6A, SEMA6C, SERBP1, SERINC5, SEZ6L2, SFRP2, SHMT2, SHROOM3, SIAH2, SIPA1L2, SIRT3, SIX4, SLC25A10, SLC26A2, SLC41A3, SLC43A3, SLC45A3, SLC66A1, SLC6A8, SLC7A5, SLC7A8, SOCS2, SPA17, SPAG9, SPTBN2, SRF, SS18L2, ST3GAL1, STARD3NL, STARD7, STEAP3, STMN3, STRA6, STXBP1, SUPT3H, SYT7, TACC2, TAF1D, TAGLN3, TANC1, TARBP1, TBC1D30, TCEA2, TCN2, TCTN2, TECPR2, TENT5A, TFAP2A, TGFBI, THBS3, THEM6, THY1, TMED1, TMEM126B, TMEM158, TMEM198, TMEM9, TNC, TNFRSF12A, TOE1, TPGS2, TPM3, TPPP3, TRAF5, TRIM8, TSKU, TSPAN2, TTC3, TTLL1, TUBB2A, UBE3D, UBXN6, UMPS, USO1, USP21, UTP14A, UTP20, VIM, VPS54, VSTM2L, VWA5A, WASF2, WDR3, WDR37, WFS1, WNT4, WSCD1, XBP1, XPO5, YPEL1, ZBED1, ZDHHC2, ZEB2, ZGRF1, ZIC1, ZNF114, ZNF34, ZNF419, ZNF423, ZNF428, ZNF609, ZNF668, ZNF821, ZNF90, ZNHIT2
